Paper: PMC3429416
Source: Rummagene, which extracts columns of genes from supplementary tables. Genes are given as human symbols even where the study used another organism, and not in the table's order.

Column: pone.0044052.pdf-0-Gene
Genes (12): AEBP1, GAPDH, ISL1, MYH11, MYH2, MYH4, NKX2-5, PAX1, PTK2, TCF15, TNNT2, UBC
